Paper: PMC11470598
Source: Rummagene, which extracts columns of genes from supplementary tables. Genes are given as human symbols even where the study used another organism, and not in the table's order.

Column: 13045_2024_Article_1615.nxml-Table_3-Classification
Genes (14): GADD45GIP1 MRPL22 NSUN4 MRPL13 MRPL15 MRPL33 GRSF1 FASTKD1 MRPS31 MRPL38 MRPL58 MRPL47 FASTKD5 MRPL21
